Paper: PMC6389164
Gene lists read by software from the paper's tables and supplementary files (Rummagene). Names were converted to human gene symbols, whatever the organism studied; row order is not kept.

Column: 12920_2018_335_MOESM1_ESM.docx-3-
Caption: The mRNAs isolated from primary human macrophages after infection by H5N**1**  Table S1. Sequencing statistics of mRNA transcriptomes. Table S2. Significantly enriched Gene Ontology terms in response to H5N1 virus infection. Table S3. Sequencing statistics of miRNA transcriptomes. Table S4. MiRNAs and their target mRNAs in RIG-I like receptor signaling pathway. (DOCX 41 kb)
Genes (10): CXCL8 IKBKB MAP3K1 MAP3K7 MAPK11 MAPK14 MAPK8 MAPK9 NFKB1 TRAF6
